Paper: PMC9130586
Source: Rummagene, which extracts columns of genes from supplementary tables. Genes are given as human symbols even where the study used another organism, and not in the table's order.

Column: fimmu-13-795164.nxml--Target_antigen
Caption: these counterstrategies (some of which have been investigated in clinical trials as summarized in **Table 1**)  A summary of the advances in solid tumor CAR-T therapy investigated in clinical trialsGD2CD30EGFRCD19CEAHER2IL13Rα2GPC3MesothelinB7-H3EGFR806CD7
Genes (7): GPC3 CD19 TNFRSF8 CD7 EGFR ERBB2 CD276
